Paper: PMC3925773
Gene lists read by software from the paper's tables and supplementary files (Rummagene). Names were converted to human gene symbols, whatever the organism studied; row order is not kept.

Column: 1471-2156-15-21.nxml--Gene
Caption: the five SNPs that were associated with DMI and RFI are shown in Table **3**  Genes and QTLs that are close to SNPs associated with RFI and DMISTMN2CCDC171PSIP1SNAPC3ZNF804BANXA10DDX60GPR132CDCA4AHNAK2BRF1
Genes (11): GPR132, CCDC171, DDX60, BRF1, SNAPC3, STMN2, ZNF804B, PSIP1, CDCA4, ANXA10, AHNAK2
